Paper: PMC12463654
Source: Rummagene, which extracts columns of genes from supplementary tables. Genes are given as human symbols even where the study used another organism, and not in the table's order.

Column: 41375_2025_Article_2657.nxml-Table_1-Unnamed_0
Genes (11): SF3B1, ASXL1, IDH2, NRAS, SRSF2, DNMT3A, EZH2, RUNX1, NPM1, TET2, TP53
